Paper: PMC10245343
Gene lists read by software from the paper's tables and supplementary files (Rummagene). Names were converted to human gene symbols, whatever the organism studied; row order is not kept.

Column: 12936_2023_4549_MOESM4_ESM.xlsx-Table_S4-Gene
Caption: Interestingly, the ICAM1 SNPs, rs5**4**  Additional file 4: Table S4. Table of statistically significant single nucleotide polymorphismsand insertion/deletion eventscorrelated with episodes of anaemia or Plasmodium sp. Parasitaemia in child and/or mother. The column ‘rs_value’ lists the rs number associated with the SNP as defined in the NCBI dbSNP repository, ‘maternal/child’ lists the genome in which the SNP was identified, and ‘association’ lists the phenotype statistically associated with the SNP. Statistical columns respectively list the beta value for the association, standard error, Wald-value for hypothesis-testing, the p-value for the test, exponent of the beta value’), as well as the upper and lower values for the 95% confidence interval limit. The final columns, ‘ref’ and ‘alt’ denote the reference and alternate genotypes for SNPs and indels
Genes (29): CAT, CD14, CD36, CR1, G6PD, GCLC, GCLM, GSR, GSTP1, HP, ICAM1, IFNG, IFNGR1, IL10, IL12A, IL12B, IL13, IL1A, IL1B, IL4, IL4R, IL6, MBL2, SOD2, TIRAP, TLR1, TLR2, TLR4, TLR9

Column: 12936_2023_Article_4549.pdf-3-Gene
Genes (16): ABO, CD14, CD36, CR1, GCLM, HP, ICAM1, IFNG, IL13, IL1A, IL1B, IL4, IL4R, MBL2, TLR2, TLR4

Column: 12936_2023_Article_4549.pdf-4-Gene
Genes (10): CAT, G6PD, HP, ICAM1, IFNG, IFNGR1, IL6, SOD2, TLR2, TLR4

Column: 12936_2023_Article_4549.pdf-5-Gene
Genes (5): ABO, IFNGR1, IL13, IL6, TLR4
